Paper: PMC5679018
Source: Rummagene, which extracts columns of genes from supplementary tables. Genes are given as human symbols even where the study used another organism, and not in the table's order.

Column: v1.xml-Table_2-Nearest_Gene
Genes (112): WSB2 PEAK3 OR1F1 PLEKHG5 SECTM1 NDUFS6 SLC25A31 THRAP3 PRKN NDN RPS21 POLR1A TAFA5 PTGIR PISD FAM91A1 TRIO BCR HERC6 ZNF253 DCDC2 EVI5L ULBP2 ATP6V0E1 KCNIP3 RNF17 ICAM3 ZNF675 SLC29A2 MRGPRX4 GUCY2D PRDX1 DHX15 BEST2 TBXA2R GABBR1 SIRAL2 PSORS1C1 PCDH20 CEP44 ABR CIBAR1 EPRS1 SLC16A9 ITPKC SHF APC2 LMCD1 TNS1 MMP16 LSMEM2 RFPL2 SLC6A19 GNGT2 PRIM2 TMEM145 TAS1R1 SLC44A4 CHEK1 DCAF4L1 NDUFAF6 DUSP8 PML MVP FCER2 ZNF280C CDC42EP2 MTAP BPNT1 CGB2 KRT81 PDCD1 KRT86 KRTAP5-11 CEP97 SERPINH1 ZNF784 SLC25A12 MID1IP1 CRPPA MT1F INPP5J CANT1 TLK2 H2AC14 SIRT4 ANG API5 JAK2 MARCHF10 TMPRSS9 NKAP ZIC1 CTNNA3 NEURL4 CAP1 SHISA7 PDK2 TMSB4Y PARP8 DIP2C PRSS16 RHOV H2AC13 HGS ISG15 BLM RTL8B OSMR YAE1 C3 RPL6

Column: v1.xml-Table_2-Gene
Genes (88): BLM PDK2 TNS1 ATP6V0E1 RHOV THRAP3 NDUFS6 SLC29A2 RTL8C KRT86 ZNF280C H2AC13 ZNF253 SHF RFPL2 NEURL4 KRT81 WSB2 PRKN DCAF4L1 BPNT1 SERPINH1 CANT1 SLC25A31 GABBR1 DCDC2 PEAK3 CRPPA TAFA5 MVP DIP2C ZNF675 H2AC14 TMEM145 RPL6 SECTM1 KCNIP3 OSMR LMCD1 C3 EVI5L BEST2 TMPRSS9 PRDX1 HERC6 NDUFAF6 SLC6A19 DUSP8 PISD ZNF784 ZIC1 ANG MID1IP1 AGRN LSMEM2 DHX15 TAS1R1 CEP44 CEP97 SLC44A4 POLR1A CHEK1 PML APC2 PSORS1C1 SHISA7 PDCD1 MARCHF10 ICAM3 HGS TBXA2R ABR SLC25A12 TLK2 INPP5J YAE1 UTY SIRAL2 API5 CAP1 FAM91A1 JAK2 PLEKHG5 MT1F CTNNA3 BCR ITPKC CGB2
